Paper: PMC10731011
Source: Rummagene, which extracts columns of genes from supplementary tables. Genes are given as human symbols even where the study used another organism, and not in the table's order.

Column: mmc5.docx-0-Characteristics; mmc4.docx-0-Characteristics
Caption: Multimedia component 5
Genes (9): PRMT6, PRMT2, CARM1, PRMT1, PRMT8, PRMT7, PRMT3, PRMT9, PRMT5
